Gene lists read by software from the paper's tables and supplementary files (Rummagene). Names were converted to human gene symbols, whatever the organism studied; row order is not kept.

Genes (934): SLC25A44, RPUSD3, PCMTD1, TRIO, ARL8B, BIRC6, TRAF3, GINS1, WSCD1, SMG1, FBXL3, UBE2L3, TMPRSS6, DLG1, RPS8, ASH1L, ARRB1, CD44, GTF2F2, AFAP1, SH3PXD2A, UNK, CDYL, XRCC6, CHD7, NSD3, UBR1, KAT6B, NADSYN1, RPS18, RNF19A, ZCCHC14, SLC25A21, SAMD8, PPP6R3, NPIPA2, FAM168A, PPDPF, PAGR1, MTMR12, TMPRSS2, MMP15, PTMS, FTH1, PHF21A, RAB3IP, SLC39A3, CASP10, BCAS3, ZBTB20, NOTCH3, MUC5B, RPSA, HNRNPK, BCL7A, LUC7L2, SPARC, MTUS1, RAD51B, DNAJB6, GOLGA4, EPHX1, RPL37, SLC45A3, ZNF780A, ATP11A, FRYL, HSPA9, CMIP, DSTN, RPS4X, NEDD1, PYGB, EP300, ADAP1, UBE2K, SELENOI, AKAP13, C6orf132, TNFRSF19, TYW1B, LY6G5B, ATL3, STXBP1, FBRSL1, TBC1D14, ATE1, HHLA2, CCAR1, TPT1, IFI6, HNRNPA2B1, PPP1CB, ACTA2, BICD1, RPS29, MANBA, ZNF814, MRPL21, ASTN2, ANKRD39, URI1, COL1A1, RBM28, RNF138, SMAD3, RPL8, LNPEP, CPB1, APP, ADAR, RGS3, MRGPRX3, HUWE1, PALS1, ARMC5, NAAA, ATF7, SYNJ2, NUCLEOLIN, ERC1, CASC3, MAPKAPK5, TTC7B, ADGRL1, UBB, HIF1A, DZANK1, KANSL1, PC, PPP3CC, UPK3B, NOTCH2, ATAD2, ELL, NPM1, FTL, ARL17B, MEF2A, ABL1, TRAF3IP2, MYO1D, RRBP1, FNDC3B, FLNA, MAD1L1, DCN, UQCC5, PACSIN2, CTDP1, NUPR2, DHX33, TOP2B, KDM4A, MED1, PTMA, ADAM9, IGLL5, ESR1, CLIP1, CALR, MECOM, PRKCA, NIPAL3, RNF14, AGAP4, DDOST, TMBIM6, ITGB1, SLCO2B1, ATP6V0E1, TFDP1, NPEPPS, ELAPOR2, RRP12, SWAP70, YAP1, WDR72, MAP4, SKAP1, FRS2, HLA-DRB1, ZBTB7A, LTBP1, ACTB, EP400, SMCHD1, OSGIN2, STK24, FBXW4, DNM2, BOLA2, NCOA3, ABCC4, YWHAZ, ABR, TSLIG1, AGMO, WWP2, CAPZB, NFX1, BBS5, RPS6, RPL31, NIBAN2, CNOT2, SAP18, TGOLN2, EEF2, FOCAD, TUBB, MIER2, PTPA, ARL15, RBCK1, NECAB3, MYO6, IRF2BP2, ANKHD1, AZIN1, DDB1, UBXN4, TMEM192, EMSY, AZGP1, RABEP1, SHANK2, MARCHF6, SERPINA3, DESI1, STK3, RPL12, ALDH16A1, FXYD5, SOD1, ACACA, MMP2, LAMA5, HLA-DRA, CANX, LANCL2, MARK2, SAFB2, SNX30, LDLRAD3, BRAF, AP2A2, PRKAR1A, VAV2, ARSF, PRCP, PPP3R1, RPL19, COL4A2, PPM1G, IL4R, PTPN12, TARS3, RPL35, TAGLN2, RPL23, TLE5, IKBKB, UGDH, EEF2K, SELENOW, TRMT2B, NRIP3, DNAJC24, FCHSD2, FADS2, SLC7A5, MTMR2, TNRC18, IPO7, CHMP4B, CCND3, PATJ, CSNK1D, UBE2H, AKT2, RPS24, TENT4A, RPL4, SNX22, CES3, H3-3A, PDXDC1, MSH2, KMT2E, EIF4G3, C2CD3, ZMAT5, NFIC, XBP1, NOS1AP, NAALADL2, MICA, PCBP2, CPSF6, SCRIB, VIM, SBF1, KRT7, RSF1, PDLIM1, PLXNB2, RPL10, COL18A1, ANKRD11, INTS4, DMPK, SUPT7L, CRADD, PPARG, CBFB, ARHGEF10L, SPEN, GNAS, TSPAN31, GRHL2, GALNT9, PUM1, HTRA1, REPS2, SEMA4B, KRT5, CCL3, IMMP2L, VMP1, RPLP0, MPV17L, BRIP1, MT2A, TUBA1B, ITPK1, FDFT1, RBM8A, MUC1, MAP3K20, RPS7, CRTC1, UNC13D, GFOD2, TALDO1, RASAL1, SIL1, MIEF1, BCAR1, GTSE1, NOP53, CD151, NPIPA3, HEG1, EEF1A1, PLXND1, RPLP2, TESPA1, ITCH, CLIC4, WDHD1, HAT1, SLC25A6, PRORP, CD74, TXNDC11, SMYD3, TMEFF2, HLA-B, NUMA1, WIPF2, ASXL1, CNOT1, GIGYF2, HLA-G, RPL23A, UGT2B17, MAST2, RPS17, RPL3, SRPK2, CGAS, UIMC1, NPLOC4, SRSF4, RALGPS2, HSPA5, PI4KB, PTPN4, RPL13, COL5A1, REV3L, ATOH8, RHPN2, LAPTM4B, MAP2K5, ABHD12B, TC2N, CFB, PEX14, PRDX1, RB1, SPTAN1, TBC1D8, NPIPB9, PPP4R3A, KIF1A, TNIP1, ANKRD34A, RCAN1, CTTN, PNPT1, KRT18, PLPBP, PXN, SLC47A2, MRPS35, SEMA4F, ZFAND3, SLC37A2, EIF1AX, TP63, EYA3, BSG, KPNA1, DYNC2I2, EHBP1, MGAT4A, ENO1, SULT1C4, TMEM45A, SERINC2, YWHAE, WDR59, PTPN23, DHCR24, RCOR1, KIF26B, FKBP6, ARHGAP19, SNTB2, LYZ, ACTG1, MAP7, MTCL2, CYB5B, YWHAB, TPM3, PKM, LYST, FGFR2, KDM5A, HDAC7, SRGAP3, RPL18A, HSP90AB1, HMGN2, MUCL1, FHOD3, IQGAP1, COL3A1, UBA52, ATP2B4, RBM14, RAB40C, CHRM3, USP34, ECT2, EGFR, HNRNPA1, MED13L, MTHFS, OPHN1, SQSTM1, B4GALT7, CRABP2, HDHD2, RCC1, MAN1A2, LRP6, PTPRG, SMURF1, LIMD1, BCR, ZNF341, KRT8, RBM47, WBP1L, AGFG1, GJB7, GAPVD1, UBA3, RPS12, FBXW7, NAIP, AGBL4, SCYL3, SEC23B, GLUL, TLN1, HDLBP, MAGED2, RAB3GAP1, UBA6, SARNP, KLC1, EHD1, SCGB2A2, ERN1, ADGRF1, HIC2, EPCAM, GNPNAT1, COL14A1, TMSB10, C1R, GNS, SHROOM3, TWF2, CFLAR, RAB27A, PPP1R13B, MGP, EXOC6B, GOSR1, RPL22, SLC12A7, RPS9, ERBB2, MYO9A, PPARA, ACSL3, TSLP, TRMT11, SOS1, HSPB1, ACOT7, PPIA, NIPBL, EEF1G, CFL1, ZNF736, DGKD, UBTF, RASA2, RAB11FIP3, PHRF1, GRB7, GOLGB1, BAZ1B, LSM1, POM121, EEF1A2, NCOR2, SPAG9, CBX5, RAB33B, ANKHD1-EIF4EBP3, BUB1B, TSPAN5, GPC6, MMP11, TCF7L2, EHF, AGAP5, RAB9A, ELMO1, RPS2, ST20-MTHFS, UBA1, B2M, COX6C, LTF, UBE2Q2, IGSF11, HSPA1B, LDHA, POLR2J2, SPP2, EPB41L1, ACTN1, ST7, HERC1, HSP90AA1, ABHD16A, MRPS18A, FAM162A, MDM2, SNRPD3, TMEM87B, FN1, CTSC, SMARCC1, FOXK1, TFE3, RPL26, GALNT8, KDM2A, SMAD7, HIPK2, COBLL1, HECTD1, CLSTN3, NSD1, CCSER1, UGCG, SLC39A6, IL13RA1, TNFAIP8, RALY, RPL10A, IL34, PDE4D, H2AJ, ST6GAL1, CCL22, GTF2I, CALD1, OXSR1, PABPC1, SMARCA4, CPS1, FLNB, CFAP57, PPP2R5D, F11R, RNF111, SRRM2, MLF2, RERE, PTPRF, CELSR2, PPFIA1, EIF4G2, ANAPC5, CAPN13, TMSB4X, RALA, RIPK2, ZBTB38, ASCC1, KMT2A, FAXC, FOXK2, EXT1, PML, PRRC2B, BOLA2B, RPL6, ARMC8, SUB1, EIF3L, ZNF544, KMT2C, CTSD, NSF, VPS53, CELF1, SMURF2, RUNX1, ACOX1, ZNF404, FAM234B, SLC38A10, REEP5, SLC39A14, PGM2L1, KPNA3, SHISA9, ETV6, PTEN, SUCO, ZHX1, ACACB, RNF130, DIP2B, NCALD, NRP2, EEIG2, SPECC1L, NPHP4, HDAC4, NBEA, BANP, KRT19, HYAL1, RARS2, MYL6B, TBC1D15, SPTBN1, TBC1D22A, TAF4, NXN, VCF1, CDKL2, BCAM, WNK1, MAGI1, SLC2A1, PEAK1, LRBA, TPD52L1, TRAPPC10, ABCC9, ABCA3, PFN1, HLA-C, KHDC4, PSAP, FRA10AC1, C1QTNF9, B3GLCT, TAP1, BPTF, TPX2, VPS26C, EPB41, UMAD1, ABHD6, ANKRD44, ACO2, TSPAN15, TSPAN14, CAMK1D, EIF1, AFF1, AFM, PLPP1, FOXJ3, AP5Z1, MKRN2, ACTN4, FGFR3, GNPAT, RHEX, RPS3, FRMD8, PXK, MSL2, CDC42EP4, TRAPPC9, LMAN2L, PAN3, CCT3, SPC25, TRIP12, HSP90B1, CAMK2D, DENND1A, SCD, DOCK4, GAS7, ADGRG6, ZBTB7B, HSPA8, ACLY, MGRN1, AOPEP, MYH9, CRIP1, CDR2L, OLFM4, MICALL1, FBXO34, CTDSP2, MTF1, OS9, TBCD, EIF2S1, CNOT9, TANC1, GAPDH, STARD3, CELSR1, RAF1, MXRA5, KMT2D, GBP5, SLC35F5, CHLSN, ANAPC7, TMEM123, PIEZO1, NPIPA7, AGR2, GNAQ, PTPN1, ZSWIM6, MET, SCGB1D2, SLCO1A2, RICTOR, NOVA1, AMMECR1L, POLR2J3, EXT2, MMP14, MRTFA, SCYL1, CLMB, JADE2, CTNND1, UBXN1, B4GALT1, RAPGEF5, FAM13C, CPM, POLR1A, NCOA4, SKI, UBC, PTK2, RANBP10, PTBP3, PLEKHM3, SND1, SUZ12, SPINT2, ALDOA, HLA-A, HNRNPR, RPS16, THEM4, ABCB5, PYCR2, SLC45A4, PLEKHF2, TUBD1, FBXL20, ZRANB1, ACKR2, ACP3, SACK1H, PPFIBP1, BAIAP2L1, AEBP1, ARHGEF2, ORC4, SS18, RIC1, KIF1B, DNAJC3, VGLL4, NIBAN3, DNAL1, HSD17B4, RPL36, DCAF5, EML4, ABCB8, TMEM120B, RPS3A, SLC39A11, SEMA4D, SFPQ, RPL13A, ZDHHC14, NPIPA8, STRN, PDE4DIP, PBX3, LMBR1, NSA2, DUSP8, FYN, KANK4, RTN3, PTPRK, GTPBP1, NFAT5, PARD3, GATAD2B, SUSD6, ITGAX, UBE3C, ARHGAP15, CCDC6, YEATS4, TRIM28, LDLR, WASF2, UGP2, NDRG1, CTNNA1, GNB4, BGN, ZC3H3, COL1A2, LEMD3, LGR5, CPT1A, LRRFIP1, KCNE4, QKI, POSTN, METTL24, WWOX, CSNK1A1, PTPRB, PDHX, COL6A3, ATP2A2, STC2, TRIM68, AEBP2, ZZZ3, RPLP1, RPS19, PKD1, CDC42, RPL7A, NEMF, PRRC2A, HSD17B12, USP6NL, BIRC2, ZSWIM4, IPO11, HAPSTR1, NRF1, NBAS, NOL9, ACOT9, RAMP1, PILRB, NF1, INTS3, FASN, COMMD10, SDHA, SERF2, ZNF3, MEMO1, THRAP3
Column: mmc2.xls-S2-Unnamed_1
Caption: HNSC (head and neck squamous cell carcinoma) (4.1%), and BLCA (bladder urothelial carcinoma) (4%) (**Table S1**)  Document S2. Tables S1–S23

Genes (1054): BRAF, SLC44A2, EGFL6, SMARCA4, BICC1, MAD1L1, SLC25A17, TAOK3, LUM, RPL4, ATF4, PCLAF, SPACA7, SLC25A43, FBLIM1, LINGO1, RNF170, GTF2IRD2, HNRNPA1, PRB3, KLHL26, ERBB2, GFOD2, EEF1A1, AGPAT3, RAB6A, DYNC1I2, TNFRSF21, VPS35L, EHD2, NRBP2, CTNNA3, CDK19, SOS2, SVEP1, RPL6, KIFAP3, MAB21L4, LASP1, TMCO4, RARA, UBE3C, LTF, HLA-C, GART, RESF1, HNRNPK, IGFBP4, DPF2, CLU, MYH9, EEF2, C20orf144, SLC38A9, PLEKHM2, SRRM2, CA5A, RBKS, RNLS, SEMA4A, CFL1, VMP1, CAPZA2, NFIA, YJU2B, CALM1, DRC7, FMO3, MAP7D1, GALNT14, TBC1D3K, TBC1D3L, EEF1G, RPS7, FUBP3, BAG1, TBCK, NSMCE4A, KRT19, VCP, RAPGEF4, CCN2, FAM161A, SEC22B, TOMM22, TMSB10, SSH2, VTCN1, JAG2, SLC45A4, CAV1, CCL18, PLAAT5, KMT2C, RPLP2, LYZ, CYSTM1, COL5A2, PPP6R3, ZCCHC8, COL1A1, PACS1, RPS9, MYO19, RPS2, SMAD6, CDH1, DOCK4, REEP1, COL1A2, IQGAP3, TACC3, KDM2A, APOD, BDH1, PTPRF, LARS2, SMOX, IFI6, MCC, APBA1, CYRIA, PTPRN2, KIF2A, PPIA, GTF2H2, GPRC5A, SPINK8, LRRC37A3, SNX7, TAB1, CD68, STEAP1B, EIF2AK4, MYL12B, METTL27, NISCH, SCD, TAMM41, ATF7IP, CPB1, OR7E24, TMED10, DSP, LIMCH1, NWD1, DAPK2, GRM5, PITPNA, PXMP4, WNK1, GLE1, TCEA3, HSP90AA1, RPS4X, OPTC, RASSF3, LSR, BSG, C12orf56, SLC25A24, TMEM154, FAM177A1, HLA-DQB2, CHTOP, CPQ, S100A10, SENP6, ALYREF, ZDHHC17, TMEM255B, RPS24, SFXN5, CALR, TMX2, MINPP1, PUS7, MYH1, SPARC, G3BP2, NTRK3, TRIOBP, HLA-B, NDUFA5, NID1, SPINT2, SYN2, GJA1, ABCC9, FXYD3, RBBP8NL, AEBP1, MET, GJC3, RNF167, TTC3, NUP210L, ANPEP, PTK2, ADAR, USP32, RSRC2, ATP5MJ, FNBP1, SERP1, PARP6, MERTK, TPTEP2-CSNK1E, NR1I3, NINJ2, LHFPL4, EIF1AX, CERS6, GPI, ITGB3BP, ACAD11, DEMA1, KRT8, RHEX, CGN, ZMYND12, CNTLN, ZNF346, HNRNPA2B1, NSD3, PKDCC, SORBS1, UBE2B, NDUFAF2, RPL12, DHFR2, ITPR1, PABPC1, CNTROB, TUBA1C, NPIPA1, PYCR2, WDR20, BASP1, KRT18, MDH1, YWHAZ, SHISA9, RSPO3, PSMD9, GPATCH2, SUZ12, NFATC1, BABAM2, KIF5A, GPC5, NPIPA8, HSPA1B, MRPL42, TDRD5, DNM2, RPS6KA3, NSMCE1, ZBTB3, NACA, CFB, ARHGAP1, SFSWAP, CNOT1, TM9SF4, RUNX1T1, PRH1, CDKL4, RNFT1, MAB21L3, INTS4, GNB4, OGA, TBC1D3H, FUS, SLC15A1, SACK1H, DNAL1, HSPA1A, MMRN1, YIPF4, TSPAN8, PSAP, FASN, ILF3, TANGO6, FLNB, SKOR2, ATE1, ABHD12B, EHF, NUCKS1, DDX54, DOCK9, PDE4DIP, CCND1, TBC1D3I, ARHGEF2, ANO1, UBE4B, SNX29, ATF6, MOCOS, COX6C, SUFU, NCALD, EIF3B, AKR1B15, HOXB3, SPEF2, HSPB1, GPHN, MPRIP, CDK5RAP1, RASA4B, YWHAE, SCRN3, SLTM, FRMPD2, CTDSPL, YWHAG, ECHDC1, PIGF, CYB5B, IGSF11, DLGAP5, EIF3L, ABL1, ACVR1C, KCNN2, PLXNB2, GLUL, RBM4B, VAT1L, TTF2, RABEPK, MMP11, ZNF274, THBS1, RHOB, NUP214, ITGB1, SATB2, OPHN1, SRRM3, NUCLEOLIN, MRPS33, PSPH, CHMP4B, IGFBP5, PRKDC, PDHX, MIPOL1, RERE, FANK1, SUCLG2, COL12A1, ALDH16A1, ACLY, NUAK1, ATL3, CHLSN, TERT, BGN, SSR2, UNG, RUFY1, RPL23A, RBM8A, FNDC3A, YARS1, CD24, VTA1, CKS1B, BCO1, TXLNG, NPIPA2, RNF216, PKP4, TNFAIP8, PTMS, ANK2, MLH1, PPARG, TBC1D3B, IL34, FYN, KDM2B, BRD3, ZNF613, DRD4, ELL, PRKCH, RNF125, ZFP36L1, EXOC4, CCDC170, GNLY, GATA4, BBS5, PRIM2, TMEM40, LPGAT1, RBX1, HAVCR2, HSPA5, SNTB2, YWHAB, STAG1, SLC71A2, VEPH1, NCR3, PADI4, ORAI1, UTP4, NGLY1, ANK3, F2RL1, AHNAK, DEFB124, TOX, FNDC3B, IQCH, CTSD, PIP, TRAF3IP2, PARD3B, KIF22, NCOA7, RRP12, LHFPL3, TFEB, DDHD2, TMCC1, SP140L, SRD5A1, COXFA4L2, MAPKAP1, RIPK2, ASCC3, MED4, GNG10, LGALS3, DEPTOR, SLC44A5, BSPRY, GOT2, PMS2, FAF1, SYCE3, TPM3, NPY1R, SMCO2, GRHL3, ZNF622, CENPT, LRP5, TET1, LAMP1, CELF5, MGP, IGLL5, PLEC, POSTN, NEO1, SCFD1, EIF3K, NLRP1, DCAF5, CMSS1, FILIP1, EMC8, UBR5, CRACDL, JUP, SUN1, GPALPP1, ZER1, CALB1, POMGNT2, NME6, GPR157, C4orf51, GAPDH, RPS16, NDC80, MIOS, ECE1, PARP9, TMEM94, STC2, CD59, SEPTIN14, ATG16L1, NDUFB3, CTNND2, FCGR3B, USP24, STAP2, MLXIPL, CPSF6, R3HDM1, COL3A1, SH3D19, PLEKHA5, RPL13A, PLPP2, PTPN13, DNAJC11, EPS8L2, ZNF865, ADGRV1, RPS28, UBC, COMMD1, XBP1, APPBP2, SELENBP1, SSX2, COL4A1, SLC40A1, MRGPRX3, PYY, CABIN1, ZNF710, IL6ST, BSCL2, PSMB7, RBM44, SERF2, VWA3A, MROH5, VDR, MXRA8, GTF2IRD1, RPS19, PRCC, NFE2, ZNF462, ARPC2, HEATR5B, GLUD2, FTH1, MMP14, FGFR1, SLCO1A2, SRP9, UGGT2, DCTPP1, SLC52A1, RPP14, TMPO, FRMD4B, SEMA4B, PROCR, ASTN2, CCDC146, NARF, CFDP1, SERPINA3, FHIT, RPL3, ACOT7, APBB2, FSTL4, CLCN7, TMBIM6, ATXN10, IKZF3, MANSC1, ENO1, C12orf71, SLC12A8, COPA, YAP1, SHANK2, CWF19L2, SNORC, ALK, CASP10, ARMH4, B2M, RNF217, CDC42EP4, PRRC2A, EXOSC1, PLEKHG5, MMP19, ATP5MC2, PLB1, LGR5, NPIPA3, METAP1, RFTN2, TRIM67, C19orf53, NME4, SPINDOC, DTD1, MRPS31, PSMB4, VARS1, PGD, SMYD3, CD200R1, SHTN1, AP3S1, CD96, TAGLN2, TRIM74, TRIM44, ACMSD, PLA2G1B, CHRDL2, FKBP4, HTRA3, FADS2, MYLK, SRARP, ST6GALNAC5, DOCK11, MICU1, IMMP2L, GSDMB, WFDC11, ACTG1, OGFOD3, BATF2, CTBP2, FTL, HLA-DRB1, EYA2, NPIPB5, TUBA1B, UBE2D3, MIGA2, SRRM1, P4HB, NDUFC2-KCTD14, RNF135, TPRG1, TNRC18, HEXA, STRIP2, ABR, NTRK1, CARM1, ABLIM2, ALDH3A1, GBP4, ZDHHC14, BCL2A1, CHRM3, RPS3A, PEPD, RASGEF1C, DNM3, AMBRA1, SLC39A6, TMPRSS11D, HEXB, EFHD1, CDK12, LRRC37A, SCPEP1, TOP6BL, FAM168A, MYO5C, CENPV, PXYLP1, CUL4A, CRISPLD1, MRPL15, TALDO1, SP1, UBA52, NOMO2, ZCCHC17, COL11A1, TTYH3, RETREG2, WEE1, RPL15, CBFA2T2, DAPL1, TGM5, NOS3, LYRM4, EYS, RAB30, GLOD4, PTDSS2, MIPEP, APP, OS9, TXNIP, ASIC2, HLA-E, CFAP20DC, NOC4L, TPM4, HSP90AB1, DMXL1, TRPS1, SAMD12, UBE2D2, RPL10, BHLHE40, SPIDR, LSAMP, RPL41, CD151, TPRKB, RNF149, B4GALNT3, CASR, ANK1, BRD4, MT3, MAML2, TUBB, FNBP4, APOL1, STN1, HEATR5A, ZNF695, SLC24A3, ANKIB1, RAB11FIP1, CPT1A, GNB1, CAPG, IRF2BP2, TPT1, GNAS, ZNF80, SNX5, CAST, FGGY, S100P, APOO, CRLF1, MEOX2, PPDPF, PTMA, TRERF1, IGF1R, ZNG1E, MXD3, GBP1, DYDC2, SP2, EMC3, RPS14, RPL19, GTSE1, ACTB, GOLGA6L10, MMP20, KPNA2, ARSD, SDK2, NLGN1, COL4A2, CD74, BICRAL, KLHL18, CHMP1A, PDCD1LG2, NUP98, PTGFRN, FRS2, IQCB1, PIWIL2, ZC3H7B, SSX1, RPLP1, ELOVL7, ERGIC1, ANKRD46, SMG1, MYCBP2, HSPA8, HM13, ZNF638, FBXO17, NKAIN1, SCARB1, REEP3, RUNX1, PITPNC1, B3GNT7, ANXA2, AGO3, MCCC2, NKAIN2, GOLGA7B, ODF2L, RET, SPRYD7, DUSP29, HTR2C, FOXK2, PIGU, PHF20, BTBD7, NDUFC2, HK1, RPL7, ETV1, CERK, GCC2, HADHB, ARSF, SQSTM1, DHX34, CNBD2, CFAP300, MAML3, LIAS, MECR, ARPC3, TRIM28, TCAF1, MACF1, S100A9, TBC1D3G, TBC1D3F, DNAAF4, KAT6B, CPSF7, CCDC138, COA8, COL28A1, TECPR2, HID1, FYB1, ATAD5, AZGP1, YTHDF2, TACSTD2, AHDC1, IFT172, ATP5F1E, RAB2A, NRG2, FRMD8, RPL13, GREB1, PKM, NOMO3, MLPH, LRRC34, HLA-A, MAP3K5, LRTOMT, SGPP2, MTDH, EIF4E2, COL6A3, FLT3, RASAL2, TTLL1, NPIPB3, ELAPOR2, DEFB123, COMMD10, SF3A3, DNAJC18, MCM7, SCGB2A2, PXT1, FBXW8, FGL1, CDC123, CLDN10, CFAP251, ALKBH3, PPFIBP1, AARS1, ACTN4, EPHX1, BIRC6, RPL22, KCTD14, BEST3, REEP2, LRRC37A2, CTNNA1, MAP4K3, SPATS2, PRKCZ, IFT81, ZNF589, ALDOA, MYL6, C1S, LRRC37B, NAAA, MAP2K2, ZNG1F, HNRNPUL1, ACO2, PRR35, ERG, ANXA6, MAST2, SRP68, EPCAM, PI4KA, DNER, YIF1B, STBD1, RPL8, PLEKHF1, ASCC2, SPATA6L, PACRG, CNOT2, LRRC28, LRSAM1, HSP90B1, MFF, EIF3A, FANCA, RPSA, ETV4, ACAD10, LONP1, ATAD2, HNF4A, MROH6, CLDN18, SLC25A23, UPF2, TSHZ2, GINS4, RPS27A, CELA3A, NASP, FBLN5, ST18, GOLGA6L4, TMTC2, CBFA2T3, RPS6KA5, BCAS3, NUP107, CFAP221, CHM, YAE1, RHOD, DMWD, TSPAN13, PDE6A, KNG1, KRT14, NPIPA5, OCIAD2, DEPDC1B, CRPPA, EIF4G2, MAP4, GUCA1C, NOL11, DYM, ELAPOR1, GOLT1B, SLMAP, ZNF774, EIF4G1, SLC2A14, NSD1, TUBD1, PARP12, KAT2B, TFE3, SLC16A14, PLEKHD1, TRMT2B, UGT2B15, FN1, UNC5D, TMEM212, AFP, RPS6, LEMD3, TEX26, SAMHD1, KYNU, NDUFAF6, FAM178B, RPLP0, HYAL1, KRT16, SEC61A1, CUL2, SLC30A6, TRIP11, VTI1A, GOSR1, ENSA, STARD3, RBL1, SCAMP1, C2CD3, KANK4, GDPD5, EEF1A2, SLC38A11, NDUFS4, F5, SECTM1, CNRIP1, PCMT1, B4GALT1, PRKRIP1, ADK, PPP1R1B, GON4L, PRELP, MYH11, LGALS3BP, ERH, GBP5, USP33, ZC3HC1, MAP2, CILP, AOPEP, DEFB118, TEX2, KCNA6, TIMP3, WDR72, SSBP2, SEMA3C, SLC22A16, NTAQ1, PSMD3, MX1, C16orf96, PKD1, LHPP, FAHD1, UVRAG, PVRIG, RACK1, PLCB1, FOXA1, NGEF, NPIPB9, DPY30, DNAJA1
Column: mmc2.xls-S2-Unnamed_3
Caption: HNSC (head and neck squamous cell carcinoma) (4.1%), and BLCA (bladder urothelial carcinoma) (4%) (**Table S1**)  Document S2. Tables S1–S23

Genes (481): GAPDH, TLE5, EEF1A2, HSPD1, ATP5F1B, MSL2, ATF7IP2, IPMK, PKM, AEBP1, NHSL3, ACTG1, NABP2, ATP5MC2, MUC5B, KLHL27, FLNB, C1QB, ECE1, APMAP, PEAK3, C1QTNF9, ADIPOR2, GLIPR1L2, COL18A1, C1D, IPO7, NMNAT1, RPS17, CDK12, CASP10, CGREF1, MUCL1, A2M, RPL5, APOE, CDYL, ACIN1, RPS10-NUDT3, HSPB1, ATP9A, NPM1, ATP5F1E, GNB2, GATA3, MAB21L1, GLB1L3, COL6A2, RPS4X, TBL1X, SELENOP, PGK1, S100A6, DPY30, FKBP5, BST2, ACLY, ATAD2, RPS24, ACOT6, ABCC9, MCL1, MT2A, RNF213, FAR2, ASPH, BCAP31, DHCR24, SEMA4D, AXIN2, RPS18, HLA-E, ENO1, PTPRB, CLCN7, HIPK2, ALDH16A1, ARFGEF2, IGFBP4, RPS9, CAPZB, CEP104, RPL13A, CRADD, ABHD12B, KRT19, FKBP6, MYL6, EZR, COPS6, IFI27, ARHGDIA, GNB1, ASCL1, MYO5C, MIF, EIF3E, FBXO17, RPL38, RPL7A, CD81, PTMS, HLA-F, LGALS3BP, CRABP2, CHRM3, ATP6V0C, BGN, FN1, FTH1, ANKRD34A, HLA-C, DENND3, FBXO6, RHOB, DDX17, HLA-A, AGRN, PDIA3, POSTN, TIMP1, CCND1, RPL37, ERBB3, CALU, GABARAP, RPL14, KRT8, COL3A1, H3-3B, CPA3, RPS28, IL34, RPL17, RPL7, PABPC1, CTSB, PRKX, MYOM3, IGF2, MYH9, CALM3, BNIP3L, PTPRF, CALM1, BCAM, FLNA, C3orf52, NUS1, RAB7A, DSG3, XBP1, HBA2, AKAP3, GTF2IRD1, MAST2, HK2, ACACA, CHM, PSMF1, KMT5B, BAG6, EEF1G, FKBP4, NAA25, ADCY2, BPTF, GPI, CEACAM6, HNRNPUL1, SCGB1D2, ATN1, ARL6IP1, RPL3, CLTC, ACTN1, CD164, CALR, EFHD1, HSPA1B, ARHGAP11A, CA12, RPL15, C8orf34, RPL35A, RPL37A, CNN3, COL12A1, ALDOA, CA5B, ADAM9, EEF1A1, GANAB, ANXA2, CARM1, APLP2, CCHCR1, ATP6AP1, CPLANE1, NME2, CPT1A, CFAP20DC, CAMK1D, RPL29, BTF3, RHOA, ANKRD36, COX6B1, MGP, S100A2, SFRP2, RPL18A, LYZ, HNRNPA3, ARF1, EIF4A1, ERBB2, CFB, CDH1, AHNAK, ATP13A4, IL12RB2, COL5A1, ABCC1, CSDE1, IGSF11, HSPA5, FDFT1, HIF1A, AGR2, JUP, PPDPF, AZGP1, GHITM, JPT1, CHST6, CHGA, SHISA9, COL1A1, ENPP5, RPL8, ARPP19, RPS14, SLC38A1, PTMA, ALG1L2, IFITM2, COPG1, LRRC59, PRR13, MAB21L3, JCHAIN, COL6A1, RPS8, KRT18, KRT7, LUC7L3, CANX, METTL21A, CTSD, KRT5, TRPS1, RPL41, HNRNPC, ACTB, AGPAT3, CS, CCT3, BLOC1S2, COX6C, H3-3A, RPL18, HYAL1, RPL39, SHOC1, HSP90B1, DNAJC1, CALB1, TLCD4, HHLA2, CYP2B6, C3, ARL6IP4, MAPK10, OCM, IGLL5, PTP4A2, COL11A1, SCD, GOSR1, BSG, CD68, SPARC, NAP1L3, CCZ1, COTL1, RPL22, IFITM1, IFITM3, CLEC3A, METTL2B, COL1A2, SLC39A6, EIF4B, PRRC2C, HUWE1, NUCLEOLIN, DNAJA1, GALNT6, DMAC2L, RPLP0, RPL19, DSP, RPS15A, HBA1, FBLIM1, IFI6, LDHA, CPVL, APOL1, CCL14, PRELID3B, ARPC2, PLEC, SERPINA3, CFL1, B2M, CAP1, FUS, SPINT2, SFN, CALM2, DAP, RPLP2, AR, ASTN2, ACO2, LGALS1, DNAL1, RPL32, SCAMP3, AUTS2, COL16A1, HSPA8, RPS15, HDLBP, UGT8, TNK2, AP2M1, BHLHE40, ITGB1, C1S, HNRNPA1L2, GMDS, CHMP3, NDUFA13, EHF, LTF, AKT1, GFRA1, MED15, ACAA2, PPP1R1B, PTCHD4, HNRNPA1, HLA-B, ASAH1, HMGB3, TMSB10, RPL6, BBS5, PPIA, P4HB, CDC42BPB, S100A10, EIF4H, OPHN1, MAGED2, GPC6, CERS2, RPL4, NMT2, CD24, AP2B1, MUC3A, EIF5A, ADAR, ORC4, CCL5, DDOST, METTL2A, RPL12, SCGB2A2, CLSTN1, CLU, EEF1D, MIDN, CELF3, TDG, PIP, CD59, MMP14, HNRNPK, FTL, EPHB4, CXCL14, HNRNPU, GNAS, SPOCK2, DNAAF4, RPS2, RPL23A, KLF15, EIF4G2, ACTA2, ANP32B, COG3, RPLP1, PRDX5, COL5A2, HSP90AB1, KRT17, CNOT1, F5, BPNT1, HSPA1A, CD74, LASP1, AKR1B15, MXRA5, CD9, COL6A3, GLUL, PSAP, BZW1, HNRNPA2B1, ANTXR1, TNFAIP2, ATP1A1, FABP7, UBC, MUC1, HSP90AA1, NCOA3, RPL10, NME1-NME2, RPL28, IL32, ACTN4, CTTN, ENAH, RACK1, COX6A1, POLR2A, CDK14, C1QTNF3, EEF2, NEK4, EIF4G1, C12orf56, B4GALT1, KRT14, CPB1, DDIT4, IGFBP5, RPL27A, APP, CFLAR, CD63, FOCAD, CAPN8, DDB1, KDELR2, RPS3, EPHX1, CHD4, FASN, ARHGDIB, OS9, ACTR3C, COL4A2
Column: mmc2.xls-S4-Unnamed_1
Caption: HNSC (head and neck squamous cell carcinoma) (4.1%), and BLCA (bladder urothelial carcinoma) (4%) (**Table S1**)  Document S2. Tables S1–S23

Genes (775): CD24, HLA-E, F11R, EMP2, MUC13, RNF213, NEK5, STAU1, RPL29, CFL1, PTEN, CALM2, RPS14, COPG1, SCGB2A2, MUC1, H3-3B, PUF60, GATA3, VIM, RSF1, NIPAL3, TMEM182, TRDN, RPL28, EIF4G1, HNRNPA2B1, NACA, MAP3K1, HNRNPA1, FKBP4, RPL22, SLC7A2, MMP11, RPLP2, DDX5, CTTN, PTK2, PCBP2, PSMB1, RPL12, HUWE1, PPP6R3, ZMIZ1, KLHL27, CPB1, CSDE1, RBM39, TRIM73, NUP43, SLFN13, PKM, TOMM20, NUCKS1, COMP, SFRP2, COL1A2, USP33, VCP, TFPI, TFG, RPS16, GAPDH, CYBA, RRBP1, UCP2, SEC62, MT2A, DDX17, PPIA, RPL10A, TMEM163, ILF3, SMC1A, TFF1, IGSF3, SRPRA, RNF103-CHMP3, HHLA2, EIF1, ZNF493, RPSA, PARD6B, RPS27A, ZNF257, ERGIC3, DNAL1, RPL4, PYGB, GLUL, RPL31, IRF2BP2, TMSB10, NPNT, RBM8A, KRT5, ATP1A1, KLF6, PRKDC, TLN1, RAB1B, RPS18, SRP14, MYH14, SSR4, ISLR, SDF4, TTC3, HACD3, FKBP9, FGF12, CTSK, ESYT1, DHX9, RPS7, ESR1, ULK4, SEMA3E, SLC25A13, PBX1, LTBP2, RPS13, BAGE4, LY6G5B, RPL24, RPS5, YIPF2, PRKCSH, MRTO4, TUBB, LAMTOR3, EEF1A2, SPAST, CCL15, KRT15, TTBK1, RAB6C, RPL23A, VEZF1, UBD, FUBP1, SLC38A1, THRAP3, MACROH2A1, SON, TM9SF2, POLR2A, ELL2, PRDX1, LMNA, PTTG1IP, RPS15A, FBRS, NME1-NME2, PPIB, RPS6, MYO10, FASN, TMEM59, SLC7A8, ENAH, FLOT1, RPL10, SLC44A2, FOXA1, RPL32, NHERF1, KRT18, SLC2A14, PPP2R1A, HNRNPC, LAMB2, SLC39A7, EIF4G2, IDH2, GDI2, PCCB, PRR13, PRRC2A, ELAPOR1, DDX23, HSPB1, MGP, JUP, PSMB4, UBB, IFITM1, COL4A1, TRPS1, EEF1G, PLIN3, MUC5B, ENO2, RPL11, RABGEF1, KRT17, SNRNP200, BHLHE40, APLP2, FDCSP, P4HB, COL5A1, TRMT2B, WDR70, UBTF, FAM90A1, ENO1, RPS10-NUDT3, TRAFD1, SQSTM1, COL5A2, FLNB, GLYR1, PLXND1, XRCC5, CCZ1B, SRSF3, RPS28, MAZ, NPY1R, S100A11, REEP5, TARDBP, RPL27A, MAGED1, RPL23, SARAF, CTSB, TRIM74, HNRNPU, RPL7, CANX, GATM, ITGB1, CLEC3A, LITAF, RPL39, ERGIC1, FADS2, YBX1, HLA-A, STC1, TIMP1, RAB25, RAB6A, LAMA5, TMEM123, CD74, PLOD1, TENM1, ZNF343, PRRC2B, CXCL14, IFITM3, ELF5, FBLN2, DSP, UBC, MTDH, IL34, DDX3X, MICB, PRPF8, RPS12, EIF2B3, CNTLN, TMC4, GOLGA2, PFN2, CFLAR, EIF3A, TBP, HLA-DRA, SOX4, SUPT3H, MSN, CAP1, NONO, TGOLN2, WDR72, DNAJA1, LGALS3BP, SEL1L, CARTPT, SYNGR2, KPNA2, RTN4, RPS10, HSPD1, MED24, LUM, TOP2A, IGFBP5, RPS27, ZC3H11A, GOLPH3, COPA, MLLT6, LIMK2, NUCB2, RPS20, OR5H1, DHCR24, EPHX1, H3-5, IL6ST, RPL15, TNRC18, PKP1, HNRNPA3, RPL35, PSAP, RAB11FIP1, ISY1, THBS1, ZSCAN21, KMT2C, SHISA9, CLU, THBS3, ELOB, TNFAIP2, VHL, DNAJC21, SET, TBC1D1, MDH2, GDI1, LIN28A, SF3B4, KDELR1, PTPRF, OPHN1, UBA1, RPL7A, PSMF1, CAMK2N1, TFF3, SLC1A5, TMEM212, RPL36A-HNRNPH2, BAGE5, SPARC, RPL6, HSP90AB1, HMGB1, ZNF365, FKBP8, SUOX, F5, STAT1, BAGE, KRT76, TMEM41B, NKAIN2, FN1, TAPBP, COL6A2, MALL, MORF4L2, NUMA1, RPS2, PSMC3, PTP4A2, MIMS2, SYPL1, SPINT2, UBE3C, AZGP1, NBL1, PRKCA, RPS3, VTCN1, TBL1XR1, SERPINH1, CRPPA, NDFIP1, HLA-B, HMGN2, PPDPF, RPL3, ACTG1, HNRNPUL1, CYRIA, SPINT1, MYL9, IFI44L, ZKSCAN1, WFDC2, TAGLN, LAPTM4B, MYH9, RPL14, HSPA1B, PTMA, RPS24, PRELP, COL6A3, HMGN1, RPL19, LTF, ODF2L, SLC25A23, PPEF2, RPL26, TIGIT, ELN, SLC12A7, SLC40A1, YWHAG, MAL2, RPS8, RPL30, RAB7A, RAD21, NUPR1, FLII, LRRC41, GSPT1, EZR, PREX1, MAB21L3, RPL5, SCGB1D2, FTH1, STAC2, AIRIM, ITM2B, MAOB, SF3B2, HNRNPUL2, HP1BP3, H3-3A, CSRP1, H1-0, KPNB1, EIF5A, MRGPRX3, YWHAE, RGS9, PPP1R1B, KRT16, BGN, NOP53, TBC1D9, THBS2, RPL18, SLC2A4, SEC61A1, CHRM3, RPN2, STC2, SPTAN1, GOSR1, ERBB2, TMSB4X, SDC4, OPA1, TIMP3, SNRPD2, TXNDC5, ZFP30, EIF4B, SERBP1, HYAL1, TPM1, TUBA1C, GLIPR1L2, PSMD3, GDE1, RPL37A, HTRA1, CTSC, GABRR1, EEF2, GRINA, THY1, GPX4, TPX2, MARCKSL1, SERPINA3, SREBF2, TNR, KRT8, HDLBP, GFRA1, RBP1, KBTBD12, RPL27, TNS4, COL12A1, CTNNB1, LDHA, IGF2, MCM7, RPS25, ENSA, HNRNPL, LAMP1, UBE2I, COL6A1, YWHAB, IQGAP1, DSTN, B4GALT1, SRP68, CTSE, ERBB3, MXRA7, TUBA1A, SDC1, TPI1, PTGR1, ORMDL3, POLR2G, TRIM8, YWHAZ, HDGF, LY6E, SLC25A3, SOD1, RPS17, LSM14A, RPL13, CNOT12, ZFP36L1, SSR2, JUN, CNPY3, NUMB, TUBA1B, JUNB, NFIC, RAC1, ESRP1, SRSF5, EIF4A1, MDK, RPL37, DCDC1, PI4KA, RHOA, RPS3A, GRN, SLC38A2, PSME1, MUCL1, NFX1, SFRP1, SRCAP, NCOR2, TMPO, MXRA5, FDFT1, RPL13A, RPS11, CD164, RPL18A, SEPTIN9, TPT1, HSPA8, S100A14, PPT1, XRCC2, SALL4, PFN1, PMEPA1, POSTN, CDH1, GINM1, COL3A1, GTF3C1, ATP23, HSPA5, HSPG2, PTPN13, MMP2, SLC39A6, HADHA, HLA-DRB1, MUC6, KRT14, SERPING1, YWHAQ, ZNF578, KRT6B, TMEM132B, MAGED2, GNB1, MMP14, TMBIM6, PEBP1, HSP90AA1, HNRNPF, SLC37A2, IGFBP4, PLEC, COL1A1, CTNNA1, BCAM, TPM4, RHOB, DCN, EIF4H, HSPA1A, HSPA9, USP7, EIF3H, IFI6, CTSA, KRT19, VDAC1, S100A6, KYNU, NUCB1, GNAS, FOCAD, BAGE3, CTSZ, RPS15, SSRP1, NOTCH3, TPM3, SF3B1, MLPH, PTBP1, TSHZ2, PGK1, CDYL, RACK1, ZNF384, HLA-C, RALY, RPL38, SULF2, LRP1, PARP1, SRP9, EEIG2, TKT, CCND1, RNF216, MYL6, TMBIM1, RPLP0, SLC25A6, TAB3, EIF3M, RPS4X, PEDS1-UBE2V1, TRIP13, APP, METTL27, VCL, KDM5A, HLA-F, ITGB4, SERF2, RPN1, GANAB, MLXIP, VCAN, PROX1, CXorf38, NPM1, OS9, COXFA4L2, USP12, MORF4L1, SMARCA5, ZNF589, LRRC59, SUN2, PDAP1, PDXDC1, HSP90B1, TFF2, IGLL5, SH3BGRL, PDCD4, MIF, UQCRB, PGAM1, SCARB2, PABPC1, CTSD, MAST2, EIF3B, FTL, SGPL1, HLA-DPA1, UQCRH, HNRNPM, TPD52, PRSS8, SHISA2, FUS, LASP1, PRLR, KRT7, RPS19, MRPS18A, RPLP1, QSOX1, PIP, EFHD1, PDIA6, RPS9, SRRM2, EIF2S3, RPL8, UBE2J1, PTMS, COL9A3, NUCLEOLIN, LYZ, DDR1, PLXNB2, RPL9, PATE4, RTN3, SCD, MYL12B, EEF1D, DYNC1H1, TIMP2, PSME2, THAP12, ZNF528, RAB3B, ARF1, CLIC6, FLNA, S100A2, MCL1, ILF2, ZNF880, NBPF9, TAGLN2, SLC71A2, HNRNPK, COX6C, XBP1, RPL41, RAD18, KRT6A, S100A9, SLC25A30, CRABP2, DNM2, SFN, GOLM1, LAPTM4A, EEF1A1, CRIP2, ASTN2, SLC7A5, SCD5, RPL17, PTPN1, OPA3, GPRC5A, CALR, RARS2, ZNF80, RPL21, KDELR2, GALNT6, SPDEF, GNB2, GPI, MARCKS, WASF2, PDIA3, UBA52
Column: mmc2.xls-S4-Unnamed_3
Caption: HNSC (head and neck squamous cell carcinoma) (4.1%), and BLCA (bladder urothelial carcinoma) (4%) (**Table S1**)  Document S2. Tables S1–S23

Genes (89): AKT2, REV3L, TRIO, TSPAN31, ERBB2, MED13L, EML4, ACTB, BCR, CSNK1A1, FYN, ETV6, STK24, BOLA2B, CHRM3, PEAK1, SRPK2, PTK2, PRKAR1A, SKI, OXSR1, MAST2, FGFR3, MYH9, EEF1A1, SCYL3, ERC1, COL1A1, EEF2K, MARK2, TTC7B, TSPAN5, MED1, STK3, BRAF, SND1, HIPK2, TRAF3IP2, PRKCA, SLC7A5, DMPK, EIF3L, ABL1, GAPDH, BUB1B, ZBTB7A, HIF1A, RAF1, IRF2BP2, CAMK2D, BOLA2, HERC1, SWAP70, ERN1, MET, RAB3IP, OSGIN2, SCYL1, SCRIB, WNK1, MAP2K5, WDR72, TMEM87B, FGFR2, PAN3, EXT2, TRAPPC9, NCOA4, RIPK2, METTL24, CDKL2, TMEM192, ST7, SOS1, PFN1, PXK, CSNK1D, SMG1, TPM3, MAPKAPK5, IKBKB, CCDC6, STRN, MAP7, ELAPOR2, IPO7, CAMK1D, EGFR, CASC3
Column: mmc2.xls-S7-Unnamed_1
Caption: HNSC (head and neck squamous cell carcinoma) (4.1%), and BLCA (bladder urothelial carcinoma) (4%) (**Table S1**)  Document S2. Tables S1–S23

Genes (93): PRKDC, MAP4K3, MAP2K2, TAOK3, CDC123, WEE1, NPIPB3, PDE6A, NAAA, PTK2, MERTK, WNK1, RPP14, G3BP2, IQCH, TBCK, TMPO, ACVR1C, TMEM40, FYN, KIFAP3, PITPNC1, NTRK3, ACAD10, NTRK1, SPINDOC, BICC1, CPQ, SLC22A16, PUS7, MYLK, FRMD8, ATE1, MET, PPP1R1B, RPLP1, RPS4X, MAST2, PARP12, DAPK2, FUBP3, RPS6KA5, ABL1, ERBB2, TEX2, ANK1, TACC3, SECTM1, B4GALNT3, EIF2AK4, IGF1R, TERT, ALK, DMWD, BRAF, IKZF3, DOCK9, YIF1B, TMSB10, RIPK2, VWA3A, OS9, NPIPB5, CAV1, CDK12, ALKBH3, NRBP2, SLC15A1, PRKCH, TRIOBP, NASP, PRKCZ, RET, FGFR1, RPS6KA3, ANK2, OGFOD3, DCTPP1, MAP3K5, LINGO1, SLC45A4, PKDCC, METAP1, MRPS33, CDK19, CDKL4, SMG1, CTDSPL, NUAK1, SHTN1, FLT3, MROH5, HLA-DRB1
Column: mmc2.xls-S7-Unnamed_3
Caption: HNSC (head and neck squamous cell carcinoma) (4.1%), and BLCA (bladder urothelial carcinoma) (4%) (**Table S1**)  Document S2. Tables S1–S23

Genes (43): ERBB2, NEK5, FASN, PTPN13, ZNF257, ULK4, RPL18A, COL1A1, SQSTM1, RPL3, DDR1, LIMK2, PPP1R1B, TMPO, RPL19, TTBK1, CDYL, CHRM3, PPIA, TNR, IGLL5, TPM3, RPL13A, PRKCA, RPS18, MAST2, GNAS, PARD6B, FN1, FTH1, IFI6, KRT19, ERBB3, PRKDC, FTL, TNFAIP2, MAP3K1, PTK2, EEF1A1, PROX1, PPDPF, UBC, CPB1
Column: mmc2.xls-S9-Unnamed_1; mmc2.xls-S9-Unnamed_4
Caption: HNSC (head and neck squamous cell carcinoma) (4.1%), and BLCA (bladder urothelial carcinoma) (4%) (**Table S1**)  Document S2. Tables S1–S23

Genes (33): CHRM3, SLC38A1, SPOCK2, EEF1A1, AKT1, CDC42BPB, TNK2, CD24, COL1A2, CAMK1D, COL6A1, ERBB3, NEK4, HIPK2, MAPK10, DENND3, EPHB4, EEF1G, APOE, COL1A1, ERBB2, ABCC9, COL3A1, B2M, ACTG1, CTSD, CDK14, PRKX, MAST2, CD74, CDK12, ACTB, KLHL27
Column: mmc2.xls-S9-Unnamed_2
Caption: HNSC (head and neck squamous cell carcinoma) (4.1%), and BLCA (bladder urothelial carcinoma) (4%) (**Table S1**)  Document S2. Tables S1–S23

Genes (71): SUPT16H, MUC17, HECTD4, LOC728392, SLBP, STX5, ADD1, COL4A1, ZCCHC8, BAIAP2L2, RPL21, C1orf226, TYMP, TBL1X, SLC25A11, COL4A2, ERBB2, AFG3L2, IL11RA, CCDC134, AKR1C2, DMPK, IFITM10, KANK1, PGA5, PDLIM2, NUMBL, AMH, DCANP1, PGAP3, UBN1, YEATS4, MACF1, IL27RA, TSSK3, KRIT1, USP34, TBC1D8B, POU2AF3, CARM1, SAPCD1, AMBRA1, PRR13, CAPS, PERM1, RPS11, TMEM265, TNFRSF1A, PHF3, RNF4, TMEM86B, CNP, NSRP1, DNAJC9, TEDC2, LRRC24, PSMA3, DTX2, EPOR, TXNDC11, CD59, GOSR1, LTBR, CPT1B, GBP7, SEMA4C, TRPM4, NR2F6, SAP25, PAQR6, YIPF2
Column: mmc2.xls-S13-Unnamed_1
Caption: HNSC (head and neck squamous cell carcinoma) (4.1%), and BLCA (bladder urothelial carcinoma) (4%) (**Table S1**)  Document S2. Tables S1–S23

Genes (70): ODAD4, PGA4, NOS1AP, EFCAB5, MACF1, SRCAP, VMAC, SORBS3, MSH5, PLEKHN1, FAM178B, RLN3, MIEN1, ACTR10, MEI1, ANKIB1, TPT1, COL4A1, CFAP99, PCBP2, EYS, HARBI1, CARM1, LRCH4, TUBB6, GBP4, RSRC2, GPR143, MUC12, USHBP1, AKR1C1, UPK3B, PPFIA3, SF3A2, PPL, CFAP70, RGL3, OLFM4, C19orf38, COL4A2, SMG5, LYZ, RPL13A, YIPF2, ERBB2, CIMAP1B, ZC3H7A, TRAFD1, CTSD, CCNF, PLA2G6, COQ8B, CHD8, WDR74, SCNN1A, TMEM129, RNF128, NLRP1, TIFAB, CPD, FBXO3, GALT, SH3BP2, FAM229A, RNF167, DMWD, CHKB, PPP6R1, DOCK8, C8orf82
Column: mmc2.xls-S13-Unnamed_3
Caption: HNSC (head and neck squamous cell carcinoma) (4.1%), and BLCA (bladder urothelial carcinoma) (4%) (**Table S1**)  Document S2. Tables S1–S23

Paper: PMC7044684 (part 1 of 2)
